Paper: PMC10170458 (part 2 of 3)
Source: Rummagene, which extracts columns of genes from supplementary tables. Genes are given as human symbols even where the study used another organism, and not in the table's order.

Column: 41586_2023_6003_MOESM16_ESM.xlsx-up-Gene_name
Caption: are not adjusted for multiple comparisons. Full tables can be found in Supplementary Tables 12–**14**  List of differentially expressed peptides between 5 cases and 7 controls. The p-values were calculated by applying two-tailed empirical Bayes moderated t-statistics on peptide-wise linear models. P values were not adjusted for multiple comparisons
Genes (2388): VASP, PDCD10, C5, AHCY, FBLN5, YWHAB, GBP1, GMPS, DMD, CARD8, GBP2, RGS19, SHKBP1, GNB1, CHMP4B, SMS, UTRN, SAE1, FN3KRP, DCD, TACC3, IKBIP, ANXA3, HDAC7, VCP, H1-3, MAP2K2, RAB22A, TNC, VPS50, RIMOC1, FAM3C, ALOX5, HMOX1, DNAJC17, XRN2, OGA, ITGB5, DNAJC8, TM9SF4, RAC1, RTTN, CYB5R4, YARS1, ROCK1, LACC1, STAG2, EPB42, SMARCA2, CHIT1, EFHD2, PLEKHO2, DCTN4, HGH1, VSIG4, MSR1, ACOT13, CTSB, EPS15, NCF2, DIS3, AGAP3, TRAPPC4, SQOR, BRK1, UBE2M, HDAC1, KRT16, PTK2, BTF3, TACSTD2, DDX18, PRP4K, PIK3C3, SEC11A, PDHB, CNNM3, BLOC1S2, HIP1R, GSR, GRAP2, MAPKAPK3, GART, PGM2L1, CORO1B, MNDA, ENPEP, ATG7, ASAH1, MEST, NDUFAF3, RAB27B, MYH9, ITGA4, DNAJC7, AIMP1, H1-5, NUP85, HBG2, ADPRH, ATL3, BLOC1S4, ITGB2, NUTF2, THBS2, P4HA1, G3BP2, MICAL1, SMU1, FBXO22, HSD17B4, PNPLA6, LEO1, PPP2R1A, SERPINB9, AAAS, DRG2, CCDC88A, RO60, HSPA4, HOOK3, PTPRS, EXOC7, SRM, SAFB2, SERPINB1, FLNA, NXN, MEAK7, C7, TARBP2, CHMP1A, COL4A1, LYPLA2, AGA, QNG1, IKBKB, APOBEC3G, GLS, BLMH, SFXN3, VDAC1, PLOD2, ANXA2, CMPK2, ICAM1, MRPS35, SNW1, IRF5, PSME4, CHTOP, FAM76B, PLD1, SLC12A2, SERPINA3, PATL1, AACS, GLIPR2, MON2, RPL7, DNASE2, UBE2I, CTNNBL1, SNX18, TOP2A, ITGA2, FLOT2, NONO, ATP6V1C1, PIP4K2A, DHX9, ATP11A, CTSA, SRP19, GNPDA1, CASP4, PSMD12, ARHGAP18, TTC1, NMI, CASP1, RPA2, ACAP1, GZMK, MRPL3, RNPEP, TRIM32, ACSL3, STAB1, GPR107, EXOC2, FTH1, CYBC1, GBP4, AFDN, UBL4A, ATG5, STK4, NPEPL1, TOR4A, SH3KBP1, HLA-DRB1, ALDH18A1, EIF4A1, DBN1, COL6A6, GLT8D1, EPCAM, DBNL, RBM12B, FLAD1, OSTC, RASA2, ATP6V1B2, HK2, TRIP10, HMCN1, PAFAH1B3, TOMM40L, ERAP1, PSMA6, MAP2K1, KLC4, IL4I1, UPF1, EIF2B2, SLC35A4, RAD50, SRP14, EMC6, TBC1D10C, NUP107, ERGIC2, TMEM33, FBXO6, RECQL, NCBP3, EIF4H, LARS1, PHACTR4, MYO9B, VCAN, CKAP5, FCN1, AP2A1, PPM1B, CAPS, KYAT1, TIMP1, FLG2, SSBP1, ACBD3, RASA1, SVIL, PFKM, TBCE, PRPF6, ATP6V1A, NOVA2, RRAS, ARHGEF2, VPS29, SYNE3, RUVBL2, RBBP4, OLFM4, YBX3, PFAS, SKIC8, SNX5, TOR1AIP1, MYEF2, FABP5, ATG101, KRT2, MTHFD1L, PLTP, LRPPRC, HNRNPA0, ILF3, TBCB, PPP1CA, MON1B, ACTR3, GPAA1, SGCD, SERPINA6, ETF1, MACF1, PADI4, YIPF4, KRT5, ASPH, SYK, PSMD3, CCAR1, PARP12, CCDC93, CUL5, DGUOK, SYNM, XPNPEP1, NFYC, DMAP1, PEX11B, TLN1, IRF2BP2, USP8, NIBAN1, BLVRA, PLEC, RIGI, PEPD, THBS1, EXOSC5, MRPS26, PGP, NOP2, MYG1, PSAP, DERA, TBCK, UMPS, MAP1S, RPL7A, HSPA4L, HCK, DNAJC3, GPD2, PSMC1, PDLIM1, SAMD9, MICU2, DDX27, GORASP2, WDR18, ISG20, RAB1A, RER1, PSMA1, OAS2, ACSL4, DUSP23, GABARAP, RPS2, RAB1B, ARHGAP45, NADK, PI4K2A, ATXN10, CYBB, CD84, PECAM1, AP2S1, FGR, ALG1, RUVBL1, CHI3L1, QTRT1, CAPZB, TWF2, GCN1, TPPP3, SHOC2, SUB1, LMF2, AIFM2, TXNIP, PAFAH2, NUBP2, STS, APOL2, DPM1, GIT2, ACTG1, SNRNP200, TXNDC17, ATP2A2, CCDC47, HSD17B11, COPS5, PLAA, EMC2, STING1, EPS8, MTR, ZFTRAF1, NOL6, KRT7, PAPSS1, MX2, TPP1, APEH, EIF2B3, TMEM109, PCNA, AP3M1, GOLGA3, APOB, WDR5, COA3, MTHFR, RCL1, RAB6C, PITPNA, SERPINH1, MAPKAPK2, SPATS2L, MRPL40, EIF2S2, PLXNB2, EML1, RECK, VCL, KRT8, CPSF7, MRPL21, PYGB, FBXO2, MYLK, RPL14, MTA2, PSMB10, HAT1, ARHGAP12, PPP3CC, UPP1, NES, SRPRB, POGLUT3, PDE6D, PSMC3, DOCK11, TOMM34, SPTBN1, FNTB, SERPINB6, KPNB1, SKIC3, PDP1, DDX23, PPP4R3A, G6PD, TAGLN, CHCHD1, TALDO1, MCM2, ANXA11, AP1G2, SREK1, VAPA, SMCR8, EIF3K, PARP1, VAV1, FEN1, ALDH1L2, GMPPB, PUM3, CUL2, BCAT2, WWC2, CROCC, TOMM20, CBR1, ABCF1, FBN1, KRT9, ANXA1, ITGA1, KRAS, DEF6, EIF3M, PSMD13, CASP3, INTS13, ITGAV, GLG1, EXOC6, LLGL1, CDV3, ARHGEF18, POLR2B, VPS33A, CHMP1B, RAB7A, P4HA2, SQSTM1, RBM15, SRSF7, NASP, CCDC90B, NIPBL, SELENOS, NPM3, NDUFA8, PSPH, NFASC, TCIRG1, DARS1, WDR11, AHSA1, TIMM23, PALLD, REXO2, SP100, GABARAPL2, NAGK, MYOF, ABR, CDC50A, EPN1, AQR, OGT, GM2A, HNRNPM, LDHA, ICAM3, DPP3, RPL6, CRK, CEMIP2, WDR4, SMYD5, BAG1, KNG1, NOS3, ROCK2, RAB43, WBP2, CARM1, TOMM40, SLC1A2, PTEN, HVCN1, ACTN4, ELP2, PREP, RPS21, PPP1R12A, FAH, PACSIN2, FLNB, MOB2, COLGALT1, ABCC1, LMCD1, LCK, NRBP1, PLRG1, BMPER, MCM5, SUMO1, ARFGEF2, ALG5, TRIM21, LTB4R, KIF4A, RFX1, CPSF1, STXBP2, ACP5, SLFN5, GOPC, API5, EPN2, IARS2, CYB5R2, RGS10, RCC2, PRTN3, COPB2, ANXA7, VARS1, LRRFIP2, ADAM10, HMGB2, CHMP2A, THOC3, GPC6, SPART, PPM1G, ARHGEF7, LGALS3, ELMO1, ALDOA, BAX, DICER1, MRPS7, EFEMP2, CRELD2, SNCB, PIK3AP1, ARHGAP30, HUWE1, SPARC, PIGS, RBM39, DAPK3, DCTN5, MRPL37, IRGQ, KPNA2, HNRNPL, CREG1, POLD2, LIG1, IL18, SRSF1, RPS12, PFKL, DYNLT1, ALDH3A2, PDE12, MCM3, DLD, UBR4, DDAH2, TIGAR, PYCR1, RPA1, ARHGAP4, WDR3, DPYSL2, NME3, NUDT16L1, NNMT, BNIP1, SYNGR2, SDF2, CALCOCO2, ABHD12, RIC8A, ADPRS, RABAC1, NUP58, TXLNA, ARL6IP5, HNRNPUL1, RAB5A, SPTA1, RANBP2, RPL4, TNIP2, RPL35, ARHGDIA, PRKCD, RBMX, VTA1, S100A16, YBX1, UAP1L1, TIPE2, KRT6A, GCC2, VPS51, ENTPD1, TUFM, EXOC4, CPSF2, CD47, MYH10, STARD7, HCFC1, LGALS9, FABP4, SNX15, HLA-A, PSMD2, RBBP9, ARRB1, VPS52, HDHD2, GPX7, LXN, SNAP23, STAT2, ARMCX3, POLR2E, ZFR, TRAPPC3, CDH1, CAVIN1, GRWD1, PLEKHA7, UBA1, MAGOH, UBA7, LMNB1, CPD, WBP4, REPS1, RANBP3, ITGAL, CALD1, CARD19, EMC1, ABCD1, EXOC1, NUP210, FPR1, LAMP2, WBP11, UBE2Z, RNMT, ARHGEF6, NAA10, GFM1, LAMC3, TFG, CLIP1, RBMXL1, APRT, DPYD, RAN, TAPBP, DOCK10, CSTF3, CARMIL1, ATP1B3, TM9SF3, GPX1, GSTP1, GCA, RPS3, PA2G4, RMC1, NUP214, GNPDA2, NUP205, TNFAIP8, ADIPOQ, EHD4, GOLGA4, AKAP3, KCTD12, PSMD1, GNG5, PTPN23, HMBS, SERPINC1, EIF3H, RANBP9, DNAJC10, NPM1, PLGRKT, SPTAN1, ADSL, ALYREF, GLRX, IGF2R, LIPA, FKBP10, FGB, MBOAT7, TIAL1, FARS2, AKR1B1, TLN2, WDR44, TPM3, ANXA4, TIA1, ALDH3B1, ARHGAP9, PDK3, DOCK7, LCP2, CCAR2, LAP3, NUMA1, ESYT1, NQO1, WDR82, FTSJ3, MAT2A, SLC4A1, DPP4, GRB2, ANPEP, OASL, ANTXR1, UGP2, LRP1, GAA, UBE2J1, PAF1, MAPK9, DOCK8, S100A8, UNC45A, VRK1, MCMBP, RPL3, COL5A2, FUBP1, POLR2G, HLA-C, IDH2, POLR3D, SH3GLB1, AP2A2, ZMPSTE24, ARHGEF17, S100A11, RCC1, CAPRIN1, METTL5, RACK1, HSPA12A, GTF3C2, MTCH2, MYO1F, RPL8, CAD, CD72, GALNT2, STXBP1, IFIT3, NUDC, MASP1, PPIP5K2, AAK1, HLA-DRA, SYNE1, PITHD1, HSPA9, LCN2, IFI35, ITGA5, GLRX3, MMRN2, SYPL1, CYTH2, SHMT2, ENO1, ILK, MRPL12, HP1BP3, PFN1, TUBGCP3, XPNPEP3, PLOD3, SFN, AP1M1, IGBP1, EHD1, MOGS, FUS, PSTPIP1, TRAPPC1, MCU, LYPLA1, GNG2, BAK1, CPVL, PALM2AKAP2, EIF4G2, PSME1, MAP1B, PTPN1, TMEM263, UBASH3B, PYCR2, RNF213, CKMT1A, FKBP5, TPM1, NSUN2, NBAS, IER3IP1, RPL18, UBE2O, MARS2, RPAP3, TGFB1, LILRB4, ANP32A, ESYT2, DHX38, CNDP2, PPCDC, DNM1L, HSPA2, CAMK2D, RFTN1, ANKRD13A, ERMP1, CRYAB, RARS1, EPS8L2, NUDT21, CAPG, NF1, SELL, LMNB2, EEF1B2, SLC25A11, TMED8, MAPK3, RPL32, LDHB, SPTLC2, ARPC2, PUDP, APPL1, TRAPPC6B, TRIM28, ALPK3, CAPZA1, S100A6, PSMB3, BAAT, DSC1, EPB41L1, TAF15, ACTN1, POGLUT2, HMG20A, SCFD1, ISG15, DYNC1H1, CD38, CBFB, MRRF, ABCB1, COG4, GCC1, SYNJ1, HK3, PHKA2, RABGGTB, SUPT5H, STK11IP, ARAF, TNXB, RBBP5, S100A12, PTPRJ, TSR1, PNPT1, STRN3, PRKRA, RELA, SPON1, SEC31A, NAPRT, RABIF, GPD1L, WASHC5, DHX15, AAR2, MRPL16, HNRNPH1, POLE3, STX8, FHL1, MRTO4, FLII, ADD3, TEAD1, RPIA, CLASP1, TRAF2, TNS3, ADARB1, PSMA2, PKM, CLASP2, LZIC, PABPC1, MRPL32, GALC, TMEM214, DAPK1, GXYLT1, PACS1, LMAN2, QSOX1, CPSF6, EIF2B1, NCKAP1, ZZEF1, VPS4B, NCK1, ANK3, CHD4, RPL23, TDRD7, TINAGL1, TP53BP1, SLC25A3, ATP2B1, GUCY1A1, RAB10, NCDN, COL18A1, CTSG, LRWD1, ATP1A1, SUGT1, MARK2, EML2, TRIOBP, NUP155, ANAPC5, COL14A1, CPNE1, VPS28, GGT5, TAGLN2, RIPOR1, NAGPA, ZW10, TAOK3, GEMIN4, TCL1A, SIPA1, GBA1, IGFBP7, SRSF2, NAPG, CORO1A, SRPK1, FBP1, LPXN, HSPB6, SOD2, IGLL5, IBA57, MOB1A, GTPBP4, NUP98, UBLCP1, MGAT1, SGSH, BIN2, ACLY, FMNL1, NCKAP1L, PSMD8, AP1S2, CTSD, HSD17B2, RP2, ADISSP, ITPA, MYO5A, RAB5C, RPL13A, UEVLD, VPS18, RNASEL, DIAPH1, EFR3A, RPS20, PPM1F, ABCE1, NEU1, ATP6AP2, CLTC, POLR1E, PPWD1, SYNCRIP, GFPT1, OXA1L, PODXL, PLCG1, ITPR3, ABCB8, CASK, ATP6V0A1, BRD4, TRAF3IP3, RPS13, HEATR5B, VPS13C, ITGB1, ARPC5, LAMB1, NDUFA13, UBQLN4, TGM3, FMOD, GZMA, COL12A1, ASAP1, RPS24, COPS2, NCOA7, NOP16, FARSA, MCM6, TOP1, MRPS23, LTA4H, TRNT1, SRI, TAP2, METTL14, PI4KA, COL6A1, MRPS25, RHOG, SERPINE2, MTAP, PPP6R1, PSME3, DNM2, C5AR1, SRRT, RTF1, SND1, DENND4C, SLC25A6, ENG, LAMTOR4, ATIC, PDCD6IP, NDUFA12, DAD1, RPN1, THOC7, CLIP2, TRIM22, TBL2, EIF3E, PTPN9, IMPDH1, MLKL, VPS35L, RRM1, COMMD5, TMEM14C, SNRPD1, PRMT1, RPL21, PAK2, ANKRD22, CPQ, ALPL, GEMIN5, SNTB2, XPO7, PRDM1, NPLOC4, HSP90AA1, MACROH2A2, SYNGR1, CTSL, GRN, XPOT, CLN3, ASPSCR1, NID2, CSNK1A1, VIL1, SASH3, KRT19, GPX8, PLP1, POR, ILF2, SENP8, ICMT, MAP1A, COPS7A, RETN, USP15, NUP160, PLCXD3, NUP62, PLCD1, VPS16, PLEK, CRLF3, ADD1, SF3B6, AP1B1, PLEKHA2, DCTN2, AK2, GMPR, DOCK2, TRIM33, EHMT1, POLR1C, CLC, WARS1, MRPL47, CELF2, P3H1, PCK1, MSN, PAPOLA, RASAL3, NUP50, PELP1, TUBGCP4, SIGLEC1, EXOC3, NADSYN1, SMC1A, RAP1B, RAI14, FLNC, MRPS9, ECE1, AGPAT5, PPA2, SOD3, SMC3, GNAI2, ATP5MF, SNRPE, VPS33B, PTPRC, MSI2, OXR1, PYCARD, SLC16A3, NKRF, EIF2B4, MT-ND5, RPL10A, FKBP3, PABPC4, YEATS4, GSDME, RPRD1B, RBM12, U2SURP, RAB34, CARS1, UTP20, ATL1, CTNNB1, TNPO3, LAMA2, TBCD, SERPINA1, ENO2, HNRNPK, NCOA5, RAB5B, MTREX, POLB, IARS1, MYBBP1A, PPA1, FBL, CNPY2, ITGA2B, CMA1, ARB2A, AIF1, RAB32, COL4A2, CFH, POSTN, NCBP1, LRRC25, NCEH1, DNAJB12, DKC1, CTSS, GAK, EML3, GBP5, SLC25A24, CA1, EXOSC9, MRPS27, RADX, RPS3A, STIP1, ANAPC7, NCLN, TMEM256, GAPVD1, TACC1, WDR55, EIF3L, ASNS, OSGEP, CD55, SH3BP1, ATP13A1, CRNKL1, STRBP, HMGA1, THY1, RENBP, SLC25A12, NIBAN2, ACOX3, ZC3HAV1, DDB1, LCP1, MYCBP2, HSPA12B, ANKFY1, PARP14, NAAA, SNRPB2, INTS4, COPG1, CEPT1, SNX17, NMRAL1, MAPRE2, MFF, MOSPD2, LONP1, TARS1, GBF1, EPS15L1, AARS1, UXS1, YPEL5, PRG3, PRAF2, PTPN7, ARL8B, ACTBL2, RRS1, LYZ, LAMC1, FAM114A1, APOA4, OSBPL9, ZFPL1, WASHC4, KTN1, GANAB, F13A1, APOE, GNG12, FABP1, ARPC3, IL16, ERC1, MAP4K3, PDIA3, CUL4B, EIPR1, RAP1GDS1, UBE2G1, AP2B1, PLIN3, VDAC3, ITIH2, CFL1, EFEMP1, CBX1, GTF2I, COPA, GGH, PFDN4, SLC4A2, EIF3B, MRPS24, TAX1BP3, LRRC1, PPP4C, PICALM, WDFY4, HKDC1, FAS, COPS3, RPS4X, RBM47, PPP2R2A, AP5Z1, CEACAM6, GALNT1, SNX3, FGD2, RALY, GGA3, GYG1, SDCBP, RNASEH2A, CAPN1, TATDN1, PHACTR2, GSK3A, CCDC88B, PRELP, CCT6A, MRPL45, PSMA4, MRPL22, OCRL, POP1, TM9SF1, NCK2, GSDMD, COG7, LACTB, ME1, NAT10, TNFAIP2, IMPACT, HSPA13, STOM, CHMP4A, ITGA6, DDX6, VPS35, ACADVL, SLC3A2, LYN, ACSS1, IQGAP1, UBE2D3, CKB, SPCS2, PLD3, FAIM, SERPINF1, LRBA, GTPBP1, C1QA, SET, LTBP4, KRT10, SBDS, NDRG2, RUFY3, DCAF7, RHEB, SAMD9L, H4C1, BRI3BP, HARS2, RAP2C, AP3B1, TXN, TIMP2, TUBB3, DAGLB, IPO7, CKAP4, ACE, SRSF3, RELCH, SLC44A1, MSH2, NT5C3A, SHFL, INA, COL3A1, NRP1, FUNDC2, KYAT3, ITSN1, YIF1A, GOLM2, C2CD2, HLA-DQA1, SPG7, TCP1, ALCAM, PXMP2, EMILIN1, NNT, PLP2, SURF1, EIF2A, CSK, CLIC1, UNC13D, LAMB2, MRPS30, IDH3B, RPRD1A, AGPS, UBE2V2, UBQLN2, AGTRAP, POF1B, PLOD1, H1-2, COMMD10, DDX55, COL1A1, FMR1, ACO1, ITIH1, TRPV2, GSK3B, STK24, LAMA4, LBP, LRRC32, LTF, MAPK1, YARS2, FGL2, TCERG1, NSF, ALDH16A1, ADAP1, RPS14, ACOT7, DDX17, KLC1, ACYP1, WDR36, HSPG2, ELOB, KIF3B, RBMS2, NMT1, DPYSL3, FKBP8, TMED3, DOK2, SERPINB8, A1BG, ABI3, AGO2, TMEM65, LGALS3BP, ARAP1, RTN4, OXCT1, TNS1, MYL6, RFT1, TBXAS1, ENTR1, USP14, DIP2B, STK38L, SESTD1, FCHSD2, SMPD4, CPT2, HNRNPA3, CEACAM1, RPL19, NDRG3, IFI16, TMX3, GMFG, EXOSC3, C1QB, PARVG, MYO1D, ANXA5, KYNU, LYPLAL1, MPP1, AZU1, PDCD11, TGFBRAP1, CAPZA2, HSDL2, MRPL1, SNX1, CDS2, EIF2AK2, GZMH, CRP, GSS, ELANE, TRAPPC11, LRRC40, YWHAH, CUL1, RAB31, VPS26A, PRPF38A, PSMC4, PRRC2C, PPP1CB, SNAPIN, INPP5D, CDK6, NFKB1, MVP, HNRNPF, NEMF, SCD5, CLUH, SYNPO2, MAN2B1, USP39, FLOT1, TASOR, PPP1R9B, NID1, PTPN6, NIT2, CD74, HBD, EIF5B, PLSCR1, SMC2, SLC15A3, PDS5A, PSMC5, TBC1D2B, KRT72, COG5, NPEPPS, SSRP1, NUP93, IMPDH2, THOC6, HIP1, CDC73, CD63, MAGOHB, FBLIM1, FARSB, KRR1, CC2D1A, ANXA13, CCT8, SRSF10, ARHGDIB, MIPEP, RUSF1, HARS1, TOLLIP, TPK1, OAS3, POLR2A, DAB2, ACTL6A, BUB3, PVR, NAIP, TMF1, JUP, EXOSC2, COPE, LARP7, SLC25A19, NT5C2, ZC3H18, MOV10, PAFAH1B1, SKAP2, ARIH1, FERMT2, COTL1, ITCH, ABCC3, IMPA1, PANK4, ATP2A3, CCT7, RPS9, PCCA, KIF11, USP9X, NFKB2, ABRAXAS2, HNRNPLL, SNRNP70, BRD2, PTGES2, IPO9, EMC3, NANS, CUL3, APEX1, NLN, SRC, PGM2, SF3B3, HK1, LIN7C, PFKP, PGD, PRMT5, LRRC8A, VPS11, ALDH7A1, RAB3GAP1, PPP2R5E, SUPT16H, INTS11, STAU1, HEATR1, PXDN, ATP6V0C, CNP, TMOD3, CLIC6, ARF4, STK38, TOP2B, PSMA3, RDH13, RPL9, FBLN2, AAMDC, CACNA2D1, OXSR1, STX11, EIF3D, TMX4, SEC23B, HTT, BCS1L, NAGLU, PSMB9, NHERF1, CARMIL3, FHIP2B, ARHGAP1, STAT3, WAS, CTNNA1, ANXA6, TSG101, CFL2, P2RX4, ACTR1A, ABHD3, NRAS, PREX1, INTS6, SF3A3, ERLIN2, NAA15, FKBP15, FDXR, CAMK2G, FERMT3, MDH2, NELFA, TOM1, KDM2A, PPAT, PTPN12, PRPF31, CLPP, C1QTNF5, MATN2, EPB41L3, RPS6, NUCLEOLIN, ALKBH5, ENAH, XRN1, RAP1A, PARP10, RCN3, DDOST, CDH6, EPPK1, COL6A2, DRAP1, UBAP2L, RETSAT, ATP6V1H, PRRC1, CARS2, VIRMA, DLST, SERPINE1, SCPEP1, CLTB, RFC5, WDR45B, OTUD6B, DCTPP1, MID1, AP3D1, FRG1, GPNMB, ARCN1, COX7A2L, AEBP1, TMED9, OGN, ABI1, FADD, PRPF8, HLA-F, ADAR, TUBB6, YIPF3, TRIM25, CDC23, MTPAP, CTTNBP2NL, UACA, KRT14, HIF1AN, MIF4GD, EPB41L2, NXF1, THEMIS2, ATP6V1F, TP53I3, PIK3R1, PES1, TRIP11, HDDC2, CAPN2, RSL1D1, SH3GL1, RPS6KA3, MRPL14, UTP18, HBB, SNX27, TRRAP, CCT5, ATM, RFC4, PDGFRA, ANO1, SF3A1, DST, DCPS, ATP2C1, TNPO2, AKAP8, NDUFA2, APIP, GRIPAP1, PCYOX1L, PSMC2, EDF1, PTPRE, DTX3L, EIF4G1, KCTD21, SPINT1, COLEC10, TCOF1, RAB12, EPX, DCTN1, DDX42, FAM50A, FBLN1, MYH14, PPIB, ALB, GIMAP7, CXorf38, AASDHPPT, GOLGB1, STRAP, RPP40, EIF4A3, DDX21, SMC4, CEBPZ, MRPL43, FGG, GSN, LTBP1, PDCD6, P4HB, CCT2, OIT3, HTATIP2, PLIN2, RAB3D, DPP9, UGGT1, COPZ1, MYO6, C2CD5, SSB, NUP133, OS9, APOD, XAB2, PUS1, IKBKG, ADA, GMPPA, PIK3CD, RFC3, UQCRQ, EPB41, LSM6, SPTB, KHDRBS1, C1QC, MRE11, FHOD1, GOLIM4, RAB35, PTPRA, LETM1, HS1BP3, PFKFB2, TRA2A, ERH, CRTAP, DYNC1LI1, YWHAZ, VWF, HSPH1, LMBRD1, KIF2A, SRP54, ITGAX, ISYNA1, DDX1, ATP6V1E1, XPC, CALHM6, ATG13, PPT1, ELAC2, FOCAD, BOP1, CYFIP2, VNN1, KDM1A, UPF2, CARD9, RBPJ, TOR1B, GMDS, GNAS, GUK1, LUC7L2, CTNNAL1, CDKN2AIP, DCN, EMILIN2, GET4, AHNAK, PUF60, TRIP4, TRAPPC5, PARVA, ENDOD1, UBA6, S100A4, CSE1L, LRCH4, YWHAQ, AP1G1, IPO4, TBK1, TRIP6, RANGAP1, DHRS7B, TRIM65, FYB1, CDK5, RRM2, KRT23, VCPIP1, CD180, CAB39, QRSL1, ARHGEF12, ANKRD44, DHX30, MYO1C, ACOT11, LNPEP, NME7, GFOD1, SWAP70, CHORDC1, EVL, MCAM, BPGM, COLEC11, EFTUD2, INPPL1, DDX60, MYO1G, MYO1E, MAPRE1, NPL, HLA-DRB4, TUBGCP2, LAMA5, PPP2R5D, CYFIP1, SLC35E1, PSMB4, TPM4, ATP6V0D1, HGS, ALG11, PTPN2, RAP2B, MAN2A1, MED17, RTCB, TSLIG3A, ITIH3, VAT1, RAD23A, TBC1D23, CCDC6, TPR, RNF214, NDUFB7, PSMD11, ACAD9, PLS3, SUN2, RPL28, EXOSC7, PHLDB1, PRKG1, CLTA, DYSF, ARHGEF1, RFX5, AIDA, CYGB, IDE, PLCB3, PDLIM7, INTS1, SPTLC1, PACS2, CSDE1, ME2, FLCN, SACM1L, HNRNPH3, CAND1, COPG2, SUSD2, TANC1, IDUA, YWHAE, CNOT10, ACAP2, TAP1, TJP1, EHD2, GIMAP8, ANP32B, YKT6, QKI, PDK2, PIGT, SCRN1, XRCC5, TMCC3, PTGIS, MYO18A, VTN, APBB1IP, ELP3, ATP2B4, PDIA6, PLA2G4A, YME1L1, PLCB2, KIF5B, AIP, SLC2A3, KRT1, VCAM1, ASPN, MRPL39, CD44, EIF3A, WDR1, ACOT9, SNX8, VIM, MMRN1, EPM2AIP1, HEXB, TM9SF2, DBR1, TSPAN14, FNBP1, CS, TRIM14, LRRC47, LRCH1, ITPR1, VPS53, UCHL1, CAP1, NEXN, ARHGAP25, LRR1, TBCC, ACTR2, POLR1B, NTMT1, HLA-DPB1, AKAP17A, LHPP, BST1, SERPINB10, KCNAB2, TRIM56, SCAMP1, PSMC6, VWA5A, TXNL1, NAT1, CNOT1, DHX36, RPL27, PSMD6, TGFBI, CCT4, GGA1, STAT6, NCSTN, QSOX2, TIMCC, MRPS2, NCAM1, ATP6V1D, RAB20, PPIE, EMG1, FKBP9, PML, RAB8A, CPM, PSMG3, DDX39B, RAC2, CD4, MCM7, NOP58, PNPLA8, AGFG1, PRKDC, VDAC2, MYADM, TMOD2, MRPS11, NUDT16, GLUD1, FAM120B, TTC4, EDC4, ASCC3, MTX2, DENND3, USP24, SH3BGRL, MAPK13, PDE3B, SRRM1, SNRPA, AKR1B10, UFL1, IPO11, PCID2, DDX46, INF2, SIRT2, GET3, POLDIP2, XPO1, SLC25A5, VWA1, HELZ2, PDLIM3, TRAPPC8, LEMD2, CST3, DNAJB6, GLA, MAP3K20, HLA-B, HAX1, AFG3L2, SEC23A, A2M, STAT1, RPS15A, NAA50, MPO, UFC1, CAMP, NARS1, RAB6A, RPL12, GNA13, MCM4, SF3B1, POGLUT1, PRKACA, PPP3CB, KRT17, MZB1, BPI, C3, NCF4, ACIN1, NUDCD1, FHL2, SEC22A, DDX39A, ARFGAP2, PEX3, TBC1D22A, CMSS1, ACO2, GPKOW, OPLAH, GIMAP4, RFX7, PARVB, PCMT1, CUX1, FXR1, PLCG2, CANX, IGF2BP2, PDCL, NT5C, FN1, SMARCA5, EIF4E2, SPECC1, MAN1B1, USP7, OLA1, GUSB, DCAKD, MRC1, LBR, RPS5, ELP1, KRT18, RAB14, TKT, NUDT3, GPI, NUP54, H2AC21, RABGAP1, BLOC1S3, STX12, DPF2, TNS2, CAP2, MMP8, PSME2, COPS7B, PRKCB, MAPK14, RAI1, STOML2, COL5A1, TSLIG3B, NOP56, HNRNPR, DNAJC13, H3-7, GPS1, LMNA, PDCD4, ELMO2, TAPT1, PTK7, SLC75A1, MACROH2A1, TFRC, PARP4, HLA-DQB1, ARPC1B, MMP9, COL6A3, SMARCB1, RIPK1, TRIM47, CTSC, STX7, H1-10, FNBP1L, DCTN3, HEXA, DUT, PRKD2, STK10, HACD2, DUSP3, DSC2, HSP90B1, COL1A2, SMCHD1, SLC30A7, GNAI3, CLU, ABHD16A, VPS39, NRDC, SLC40A1, SAMHD1, BGN, POLR2C, GAPDH, UTP6, SLTM, KPNA3, EPRS1, PPOX, DERL1, MPRIP, PSPC1, RPS11, GOLM1, LSP1, MTMR12, LIMS1, COMMD7, FGA, SART3, MARCO, COMMD6, TGM2, FOXRED1, TMEM43, IST1, GNS, PLA2G15, SYNE2, WDR75, SGF29, C11orf68, SMARCC2, THOC5, S100A9, ACTB, SGPL1, ITGAM, ARFGAP1, RNASE3, DGKA, HNRNPU, CDC42BPB, DNPH1, STX4, SFPQ, TRAF1, PPME1, HBG1, CCT3, ALDOC, GRSF1, AGRN, GTF3C4, MX1, EEA1, IMPA2, FABP3, GFAP, XRCC6, SNX12, CLINT1, RPP30, PPP1R21, CD163, TXNRD1, CHKB, JAK1, TARS3, SNX6, DLGAP4, PKN1, RPS19, CNRIP1, EEF2, NEK9, PAFAH1B2, PI4KB, PHB2, TYMP, WASF2, ANK1, THOP1, KPNA6
